Gene lists read by software from the paper's tables and supplementary files (Rummagene). Names were converted to human gene symbols, whatever the organism studied; row order is not kept.

Genes (853): ABAT ABCA1 ABCC4 ABCC5 ABCC8 ABCG2 ACACA ACACB ACADSB ACAT1 ACE ACE2 ACHE ACLY ACP3 ACTR2 ACTR3 ACVR1 ADA ADAM10 ADAM17 ADAMTS4 ADCY1 ADCY10 ADCY5 ADK ADORA1 ADORA2A ADORA2B ADORA3 ADRA1A ADRA1B ADRA1D ADRA2A ADRA2B ADRA2C ADRB1 ADRB2 ADRB3 AGTR1 AGTR2 AHCY AHR AKR1A1 AKR1B1 AKR1C3 AKT1 AKT2 ALDH2 ALK ALOX12 ALOX15 ALOX5 ALOX5AP ALPI AMD1 ANO1 ANPEP AOC3 APCS APEH APLNR APOB APP AQP1 AQP4 ARF1 ARFGAP1 ARG1 ASAH1 ATIC ATM ATP1A1 ATP2A1 ATP4A ATP5MC1 ATP5PF ATR AURKA AURKB AURKC AVPR1A AVPR1B AVPR2 AXL BACE1 BAZ2A BCAT1 BCHE BCL2 BCL2L1 BDKRB1 BDKRB2 BGLAP BIRC2 BMI1 BMP1 BMP2 BMPR1A BMX BRAF BRD4 BRS3 BTK C1S C3 C3AR1 CA1 CA12 CA2 CA4 CA5B CA7 CA9 CACNA1A CACNA1B CACNA1C CACNA1D CACNA1I CACNA2D1 CAD CALCRL CALM1 CAMK2A CAMK2B CAMK2D CAPN1 CAPN2 CARM1 CASP1 CASP10 CASP3 CASR CCKAR CCKBR CCNA1 CCNA2 CCNB2 CCND1 CCND2 CCND3 CCNE1 CCNT1 CCR1 CCR2 CCR3 CCR4 CCR5 CCR6 CCR9 CD28 CD4 CDA CDC25C CDC42 CDC7 CDK1 CDK2 CDK4 CDK5 CDK5R1 CDK7 CDK8 CDK9 CDKN1A CEACAM5 CELA1 CENPE CERK CES1 CES2 CETP CFB CFD CFTR CHEK1 CHEK2 CHKA CHRM1 CHRM2 CHRM3 CHRM4 CHRM5 CHRNA1 CHRNA2 CHRNA3 CHRNA4 CHRNA7 CHUK CLCA1 CLCN3 CLK1 CLK4 CMA1 CMKLR1 CNR1 CNR2 COASY COMT CPA1 CPS1 CPSF3 CPT1A CRBN CREB1 CREBBP CRHR1 CRLF2 CSF1R CSNK1A1 CSNK1D CSNK2A1 CTNNB1 CTSB CTSC CTSD CTSE CTSK CTSS CTSV CX3CR1 CXCR1 CXCR2 CXCR3 CXCR4 CYP11B2 CYP17A1 CYP1A1 CYP1B1 CYP27A1 CYP2A6 CYP2C9 CYP2D6 CYP2W1 CYP4F2 CYP51A1 CYSLTR1 CYTH2 DAGLA DAO DBH DCK DGAT1 DGKA DHCR7 DHFR DHODH DHPS DNM1 DNM1L DNMT1 DPEP1 DPP4 DPP8 DPP9 DPYD DRD1 DRD2 DRD3 DRD4 DTYMK ECE1 EDNRA EDNRB EGFR EHMT2 EIF4A1 EIF4E ELANE ELAVL1 ENOX2 ENPEP ENPP2 ENPP4 EPAS1 EPHB4 EPHX2 ERCC3 ERN1 ESR1 ESRRA ESRRG EWSR1 EZH2 F10 F11 F2 F2R F2RL1 F7 FAAH FABP4 FADS2 FAP FARS2 FASN FBP1 FCER1A FDFT1 FDPS FFAR1 FFAR3 FGF2 FGFR1 FGFR2 FGFR3 FKBP1A FKBP4 FLT1 FLT3 FLT4 FNTA FNTB FPR1 FUCA1 FYN G6PC1 GABBR1 GABRA1 GABRA2 GABRA5 GABRR1 GALR1 GALR2 GALR3 GAPDH GBA1 GBF1 GCGR GCK GFM1 GGCX GH1 GHSR GLI1 GLP1R GLRA1 GLS GNRH1 GPBAR1 GPD2 GPR119 GPR35 GPR39 GPR4 GPX4 GRB2 GRIA1 GRIA2 GRIA4 GRIK1 GRIN1 GRIN2A GRIN2B GRIN2C GRM1 GRM2 GRM5 GRM6 GRM7 GRM8 GSK3A GSK3B GUCY1A2 HAT1 HCAR2 HCN2 HCRT HCRTR1 HCRTR2 HDAC1 HDAC3 HDAC4 HDAC6 HDAC8 HDAC9 HDC HEXB HIF1A HMGCR HMOX1 HNMT HPD HPRT1 HPSE HRH1 HRH2 HRH3 HRH4 HSD11B1 HSD17B1 HSD17B10 HSD17B2 HSD17B3 HSP90AA1 HSP90B1 HSPA1A HSPA2 HSPB1 HTR1A HTR1B HTR1D HTR1E HTR1F HTR2A HTR2B HTR2C HTR3A HTR3B HTR4 HTR5A HTR6 HTR7 IARS1 ICAM1 IDH2 IDO1 IGF1R IHH IKBKB IL10 IL1A IL1B IL2 IL2RG IL5 IL5RA IMPA1 IMPDH1 INPPL1 INS IRAK1 ITGA2 ITGA2B ITGA4 ITGA5 ITGAL ITGAM ITGAV ITGB1 ITK ITPR1 JAK1 JAK2 JAK3 JMJD1C JUN KAT2A KCNA3 KCNA5 KCNAB2 KCND3 KCNH2 KCNJ10 KCNJ11 KCNJ3 KCNJ8 KCNK3 KCNMA1 KCNN1 KCNN2 KCNN4 KCNQ1 KCNQ2 KDM1A KDM2A KDM3A KDM4A KDM6A KDR KIF11 KIT KLK3 KLK7 KLKB1 KMO KRT12 LACTB LCK LGALS1 LIMK1 LINC02210-CRHR1 LIPC LIPG LOX LOXL2 LPAR1 LPAR2 LPL LRRK2 LSS LTA4H LTB4R LTB4R2 LYN MAN2A2 MAOA MAOB MAP2K1 MAP2K7 MAP3K11 MAP3K12 MAP3K14 MAP3K8 MAP3K9 MAPK1 MAPK10 MAPK14 MAPK3 MAPK4 MAPK7 MAPK8 MAPK9 MAPKAPK2 MAPKAPK5 MAPT MBTPS1 MC1R MC3R MC4R MCHR1 MCL1 MCU MDM2 MET METAP2 MGLL MGMT MIF MLNR MME MMP1 MMP11 MMP13 MMP2 MMP3 MMP7 MMP8 MMP9 MPL MPO MTF1 MTNR1A MTNR1B MTOR MTTP MUSK MVD MYC MYD88 MYH2 MYH9 MYLK NAE1 NDUFAB1 NEU1 NFE2L2 NFKB1 NISCH NME1 NMT1 NMUR1 NOS1 NOS2 NOS3 NOX1 NOXO1 NPFFR1 NPFFR2 NPR1 NPSR1 NPY1R NPY5R NQO1 NQO2 NR1H2 NR1H4 NR1I2 NR3C1 NR3C2 NR4A1 NR4A2 NT5E NTRK1 NTRK2 NTSR1 NUAK1 NUDT1 ODC1 OGA OPRD1 OPRK1 OPRL1 OPRM1 ORAI2 P2RX1 P2RX3 P2RX4 P2RX7 P2RY2 P4HA1 PADI6 PAK1 PAK4 PARP1 PCTP PCYT1A PCYT2 PDCD1 PDE11A PDE2A PDE3A PDE4A PDE4B PDE4C PDE4D PDE5A PDF PDGFRA PDK1 PDK2 PDPK1 PGR PI3 PI4KA PI4KB PIK3C2B PIK3C3 PIK3CA PIK3CD PIK3CG PIKFYVE PIM1 PKM PKN1 PKN2 PLA2G10 PLA2G1B PLA2G2A PLA2G4A PLA2G7 PLAU PLD2 PLG PLK1 PNMT PNP POLA1 POLB POLRMT PPARA PPARD PPARG PPIA PPME1 PREP PRIM1 PRKACA PRKAG1 PRKCA PRKCB PRKCE PRKCH PRKCQ PRKD1 PRKDC PRL PRMT3 PRMT5 PRNP PROKR1 PSEN1 PSENEN PTEN PTGDR PTGDR2 PTGER1 PTGER2 PTGER4 PTGFR PTGIR PTGS1 PTGS2 PTK2 PTK2B PTPN1 PTPN11 PTPRC QPCT RAC1 RAD51 RAF1 RAPGEF4 RARA RARB RELA RET REV3L RHOA RHOC RIPK1 ROCK1 ROCK2 RORA RORB RPL3 RPS14 RPS6KA1 RPS6KA5 RPS6KB1 RXRA RXRB RYR1 RYR2 S100A12 S100P S1PR1 S1PR2 S1PR4 SC5D SCD SCN10A SCN1A SCN2A SCN4A SCN5A SCN9A SCNN1A SELE SELP SERPINE1 SFRP1 SGK1 SGK3 SGPL1 SHPRH SIGMAR1 SIRT1 SIRT2 SLC12A1 SLC12A4 SLC14A1 SLC16A1 SLC18A2 SLC18A3 SLC19A3 SLC1A2 SLC22A3 SLC29A1 SLC40A1 SLC5A1 SLC5A2 SLC6A1 SLC6A12 SLC6A2 SLC6A3 SLC6A4 SLC6A5 SLC8A2 SLC9A1 SLC9A3 SMO SMOX SMPD1 SMPD2 SMYD2 SOAT1 SOAT2 SORT1 SPHK1 SPHK2 SPTLC1 SQLE SRC SRD5A1 SREBF1 SSTR1 SSTR2 SSTR3 SSTR4 SSTR5 STAT3 STAT5A STAT6 STING1 STS SUCNR1 SULT1A1 SUV39H1 SYK TAAR1 TACR1 TACR3 TAOK2 TAS1R1 TBXA2R TBXAS1 TEK TERT TGFB1 TGFBR1 TGM2 THRA THRB TLR3 TLR4 TLR7 TNF TNFSF10 TNKS TNKS2 TOP1 TOP2A TP53 TPH1 TPP2 TPSB2 TRPA1 TRPC6 TRPM4 TRPM8 TRPV1 TRPV3 TRPV4 TSPO TTK TTR TUBA1A TUBB TUBB1 TXN TXNRD1 TYMP TYMS UBE3A UCP2 UGCG UPP1 UQCRC1 USP1 USP14 USP7 UTS2R VCP WASL WEE1 XDH XIAP XPO1 XRCC6 YAP1 ZAP70 ZDHHC17
Column: EMS114540-supplement-Supplementary_Table_1.xlsx-Tab_2-Official_Gene_Symbol
Caption: compounds, including inhibitors of kinases, nuclear hormone receptors, transcriptional regulators and other target classes (**Supplementary Table 1**)

Genes (192): ABCC5 ABCC8 ACACA ACE ACVR1 ADAMTS4 ADRA1B ADRA1D ADRB1 AKR1A1 AKT1 ALOX5 ALPI ANPEP APP ASAH1 AXL BCL2 BIRC2 BRAF BTK CA1 CACNA1A CACNA1C CAMK2A CAMK2B CAMK2D CARM1 CASR CCND1 CCND2 CCR1 CCR3 CCR5 CCR9 CD28 CD4 CDK1 CDK2 CDK8 CERK CETP CHEK1 CHRM5 CHRNA4 CHRNA7 CMA1 CTNNB1 CYP2D6 CYP51A1 DGAT1 DGKA DHFR DHODH DNM1 DRD1 DRD2 DRD4 EDNRA ENOX2 ESR1 F2 F7 FDPS FKBP1A FLT1 FNTA GABRA1 GABRA2 GBF1 GCGR GCK GFM1 GGCX GLP1R GPBAR1 GRIN1 GRM2 GRM7 GSK3A GSK3B GUCY1A2 HCN2 HCRTR1 HDAC1 HDAC4 HDAC6 HDAC9 HSP90AA1 HSPB1 HTR1A HTR2A HTR3A HTR3B ICAM1 IDH2 IGF1R IHH IL2 IL2RG IMPDH1 IRAK1 ITGAM ITK JAK1 JAK2 KCNK3 KCNMA1 KCNN4 KDR KIF11 KIT LPAR1 LPL LSS LTA4H LTB4R MAOA MAP2K1 MAP3K9 MAPK14 MAPT MCHR1 MDM2 MET MGLL MMP1 MMP2 MTF1 MTOR MYH2 MYLK NOS2 NPY1R NR1H2 NR3C1 OPRD1 P2RY2 PARP1 PCYT2 PDE5A PDF PDK1 PI4KB PIK3C2B PIK3C3 PIK3CA PIK3CD PPIA PRKCA PRKCB PRKCH PRKCQ PRL PRNP PSEN1 PTEN PTK2B RAC1 RAD51 RAF1 RARA RARB RET RHOA ROCK1 RXRA S1PR4 SCN10A SELE SLC12A4 SLC14A1 SLC6A2 SMPD1 SPTLC1 SRC STAT5A STAT6 STS SYK TACR1 TBXA2R TEK TERT TGFBR1 THRA TPSB2 TRPV4 UPP1 USP1 XRCC6 ZAP70
Column: EMS114540-supplement-Supplementary_Table_1.xlsx-Tab_3-Target_Gene_Symbol; EMS114540-supplement-Supplementary_Table_1.xlsx-Tab_7-Official_Gene_Symbol
Caption: compounds, including inhibitors of kinases, nuclear hormone receptors, transcriptional regulators and other target classes (**Supplementary Table 1**)

Genes (27): ACVR1 AKT1 APP BRAF CASR CCR1 CYP2D6 FKBP1A GSK3B HDAC4 HDAC6 HDAC9 IGF1R JAK1 LTB4R MAP2K1 MAPK14 MAPT MMP2 MTOR NR3C1 PDF PIK3CA PSEN1 PTK2B RAF1 RXRA
Column: EMS114540-supplement-Supplementary_Table_1.xlsx-Tab_5-Official_Gene_Symbol
Caption: compounds, including inhibitors of kinases, nuclear hormone receptors, transcriptional regulators and other target classes (**Supplementary Table 1**)

Paper: PMC7116869
